Gene lists read by software from the paper's tables and supplementary files (Rummagene). Names were converted to human gene symbols, whatever the organism studied; row order is not kept.

Genes (16): CCR7 CD14 CD19 CD4 CD40LG CD69 CD8A FCGR3B GZMB IL13 IL17A IL2 IL4 IL5 LAMP1 NCAM1
Column: sciadv.aeh4436_sm.pdf-1-Marker

Paper: PMC13685949
